Source: Rummagene, which extracts columns of genes from supplementary tables. Genes are given as human symbols even where the study used another organism, and not in the table's order.

Genes (18): AMFR, BMI1, CBL, CBLC, DTX1, ERCC8, MARCHF9, MIB1, PHIP, PML, SIAH1, SOCS1, SOCS7, STUB1, SYVN1, TRIM33, TTC3, ZEB2
Column: jciinsight-9-169125-s251.pdf-17-Gene

Paper: PMC11128201
